Paper: PMC13797310
Source: Rummagene, which extracts columns of genes from supplementary tables. Genes are given as human symbols even where the study used another organism, and not in the table's order.

Column: MGG3-14-e70333-s002.xlsx-data-Gene_Symbol
Genes (10): RASA1, VEGFA, GDF2, ADAM17, ENG, SMAD4, EPHB4, TGFB1, PTPN14, ACVRL1
